Paper: PMC6962298
Gene lists read by software from the paper's tables and supplementary files (Rummagene). Names were converted to human gene symbols, whatever the organism studied; row order is not kept.

Column: Table_1.xlsx-Foglio2-Official_Gene_name
Caption: marks as well as the transduction of their biological meaning. The different molecular players (**Supplementary Table S1**)  Genes/proteins cited in this mini-review with official names and aliases  Click here for additional data file
Genes (23): PHF19, NSD1, PHF1, PSIP1, ZMYND11, NSD2, KDM5B, KDM4A, KDM4D, MSH6, SETD2, SMYD2, SETMAR, DNMT3B, SETD3, KDM4B, MORF4L1, DNMT3A, SET, KDM2A, KDM2B, ASH1L, NSD3
